Source: Rummagene, which extracts columns of genes from supplementary tables. Genes are given as human symbols even where the study used another organism, and not in the table's order.

Genes (36): GRM8, OLFML2A, GRIA1, KCNT2, ZNF804A, IDS, SLC6A17, SLC6A20, NRCAM, PBDC1, KCTD16, PTPRE, XYLT1, MYL12A, ABTB3, SORCS1, KCNAB1, CDH20, TLCD1, PPM1K, CLK1, TMEM130, OXR1, SULT4A1, KCNH1, SLC12A5, ARHGAP5, AAK1, ADGRL2, ATP1A2, STXBP1, PEX5L, ANKRD26, BACH2, PPP3CA, SIRT2
Column: 41467_2020_17051_MOESM8_ESM.xlsx-Sheet1-Unnamed_112
Caption: of cell-type maps in the human cortex, we compiled cell-specific gene sets (N = **5**)  Supplementary Data 5

Genes (34): OSBPL8, KIF3A, PAM, IQCJ-SCHIP1, DOCK4, TOLLIP, NRN1, ENOPH1, RLBP1, TNIK, DSCAML1, SERINC3, NECAB1, SV2A, CETP, SORL1, MT1X, HIPK2, CORO6, GRM3, ELAVL3, FAT3, CSMD2, ERC2, SLC35F1, GABRG3, FAM107A, NYAP2, LRFN5, AFDN, HECW1, LRRC7, CXCR4, TMEM130
Column: 41467_2020_17051_MOESM8_ESM.xlsx-Sheet1-Unnamed_113
Caption: of cell-type maps in the human cortex, we compiled cell-specific gene sets (N = **5**)  Supplementary Data 5

Genes (36): ENC1, SH3RF3, MKLN1, AHR, NCALD, PDE4D, GPR143, CACNA1E, FAM135B, KCNA2, ERC2, RBM20, MAST4, KCNT2, EPHX1, MYT1L, RPL13, RUNDC3A, CHRM2, CRACD, ASAH2B, SLC6A1, SCN1B, CELF2, RAB40B, RIMBP2, ACSL1, DEPP1, SARAF, UNC5C, DCLK1, MAP1B, BCL6B, SPP1, YWHAB, SUPT3H
Column: 41467_2020_17051_MOESM8_ESM.xlsx-Sheet1-Unnamed_114
Caption: of cell-type maps in the human cortex, we compiled cell-specific gene sets (N = **5**)  Supplementary Data 5

Genes (36): ADGRA2, CXCL16, HUNK, SYNGR3, VSNL1, GNAS, PDE7B, BEX2, RPH3A, SV2A, PCSK2, DUSP10, MYORG, SPOCK3, SERINC1, SLC39A10, TAGLN, F8, ETS2, CNTN4, EPHA4, NDFIP2, GABRB3, CPLX2, MOB3B, DST, MAN1A2, STRBP, XKR4, RPL21, LIN7A, NSG2, CAMK2D, EGR1, RAB32, TMEM132D
Column: 41467_2020_17051_MOESM8_ESM.xlsx-Sheet1-Unnamed_115
Caption: of cell-type maps in the human cortex, we compiled cell-specific gene sets (N = **5**)  Supplementary Data 5

Genes (36): PARM1, CAPN2, DNM3, BGN, DCLK1, EVA1C, TMEM132B, CSMD3, HTR5A, KCNK10, SERINC1, KIF13A, CCSER1, FAM124B, OLFM3, FARP1, KIFAP3, PLCB1, SGK1, TMPRSS3, PJA2, LRFN5, MEF2C, RGS4, FOXP2, FAR2, LYST, RIMBP2, FMN1, KCTD12, NFIB, CAMK2D, KCNC1, OXR1, GABRD, RPS6KA2
Column: 41467_2020_17051_MOESM8_ESM.xlsx-Sheet1-Unnamed_116
Caption: of cell-type maps in the human cortex, we compiled cell-specific gene sets (N = **5**)  Supplementary Data 5

Genes (31): HIVEP2, KCNMB4, ATP5F1A, KCNB2, NOS1AP, BRINP3, STK39, ATP1B1, RBFOX1, RBFOX2, NKAIN2, DOCK4, GABARAPL2, TTC28, RPS4X, DAB1, TCF4, MKLN1, UNC5C, AKR1A1, DMRT2, SLC6A12, DGKB, SEMA6D, SMPD3, COL16A1, PTPRK, MAGI1, GALNT13, EHD2, SORCS2
Column: 41467_2020_17051_MOESM8_ESM.xlsx-Sheet1-Unnamed_117
Caption: of cell-type maps in the human cortex, we compiled cell-specific gene sets (N = **5**)  Supplementary Data 5

Genes (34): BOK, SLC22A17, GRIA4, NDFIP1, SHISA9, CSGALNACT1, SLF2, CAMK2D, TACC1, ARHGAP20, NELL2, GRIN2B, CERS6, SPOCK2, SLC5A6, S1PR1, KLHL5, PHF21B, ATP1A1, LYZ, ABLIM1, KHDRBS2, DNM1, MAP4K5, CACNA2D3, ZNF385B, SEZ6L, OSBPL3, SLC30A3, MYRIP, ITM2C, NR3C2, PCDH10, NCALD
Column: 41467_2020_17051_MOESM8_ESM.xlsx-Sheet1-Unnamed_118
Caption: of cell-type maps in the human cortex, we compiled cell-specific gene sets (N = **5**)  Supplementary Data 5

Genes (36): SULT4A1, SLIT3, GABRA1, KHDRBS2, MORN4, RAMP2, KCNT1, PGM2L1, DIP2A, SLC35F1, SORL1, ATP8A2, THY1, TMEM232, TOLLIP, AK5, PAK1, CHD7, NFIA, ABHD14B, CACNA1C, SH3GL3, NAV2, MDGA2, BCL2, VAV3, RBPJ, MACROD2, ACTB, NCOA4, NMNAT2, PTGDR2, BEX3, NPTX1, IQCJ-SCHIP1, CDH20
Column: 41467_2020_17051_MOESM8_ESM.xlsx-Sheet1-Unnamed_119
Caption: of cell-type maps in the human cortex, we compiled cell-specific gene sets (N = **5**)  Supplementary Data 5

Genes (30): ADAM23, SLC16A4, SLC1A4, CDH8, GPSM2, EEPD1, SYNGR1, PREPL, CHD5, CSMD3, GNAS, GRIN2B, MAST4, GOT1, MAGI3, CLEC1A, SORCS3, CALM1, ETV6, DKK3, NCF2, TMEM132B, PCSK6, KCNH1, RASAL2, TTLL4, CCNI, HERPUD1, PDE10A, ATP8A1
Column: 41467_2020_17051_MOESM8_ESM.xlsx-Sheet1-Unnamed_120
Caption: of cell-type maps in the human cortex, we compiled cell-specific gene sets (N = **5**)  Supplementary Data 5

Genes (35): CLVS2, PDE7B, CNTNAP4, TES, ARNT2, ZNF385B, PTPRN, SCAI, RGS7, WWOX, NAP1L2, MTUS2, CCSER1, GCA, PTK2B, CELF4, MAPK10, TMSB4X, STXBP1, NADK2, CDK5R1, CAMK1D, FRAS1, NSG2, SCAMP5, ETS1, CHL1, AK5, DOK6, BMP8B, FRMPD4, ZNF490, VAMP5, FGL2, PRICKLE1
Column: 41467_2020_17051_MOESM8_ESM.xlsx-Sheet1-Unnamed_121
Caption: of cell-type maps in the human cortex, we compiled cell-specific gene sets (N = **5**)  Supplementary Data 5

Genes (36): DSCAML1, CYTIP, KCNC2, CPLX2, CD59, DDX39A, SLC24A2, PNMA2, GUCY1A2, FHIT, ATP1A3, CELF2, MVB12B, ADGRD1, SH3PXD2A, GPM6B, CSMD1, TPPP, CSRNP3, EXT1, SIRPA, XKR4, BEX4, RBFOX2, ATP5F1B, RGS4, LMO4, NELL2, GRIP1, CNTNAP5, YWHAB, ITM2A, EPHA4, RAB3C, SPARCL1, SLC8A1
Column: 41467_2020_17051_MOESM8_ESM.xlsx-Sheet1-Unnamed_122
Caption: of cell-type maps in the human cortex, we compiled cell-specific gene sets (N = **5**)  Supplementary Data 5

Genes (35): GARNL3, DGKH, SPOCK2, UPP1, SERPINE2, PLAU, NCKAP5, WWTR1, SGK1, LIMCH1, GBP4, BICD1, NHSL1, GAP43, ITPR2, PRNP, TSPAN7, SORCS1, ELAVL4, CUX2, ATP1B1, CAMK2N1, NECTIN1, GCC2, GPC6, AK5, JPH3, PEBP1, RNF150, USP11, SEMA6A, PTPN13, ZNF704, CACNA2D1, CNNM1
Column: 41467_2020_17051_MOESM8_ESM.xlsx-Sheet1-Unnamed_123
Caption: of cell-type maps in the human cortex, we compiled cell-specific gene sets (N = **5**)  Supplementary Data 5

Genes (34): PPM1E, CHRM3, NAV2, ERC2, WHRN, KCNT2, DCAF6, ZNF804B, CGNL1, GRM5, RNPC3, TSPYL4, NEFM, FMOD, GRM7, NYAP2, CDR2, GUK1, GRIN2B, SLIT3, SNU13, PCDHGA3, SECISBP2L, GPRASP1, LRRC4C, TMEFF2, MAP1B, KCNMA1, CRIPTO, UTP14A, SORBS1, NELL1, CACNA2D1, HS3ST4
Column: 41467_2020_17051_MOESM8_ESM.xlsx-Sheet1-Unnamed_124
Caption: of cell-type maps in the human cortex, we compiled cell-specific gene sets (N = **5**)  Supplementary Data 5

Genes (36): FYN, RPH3A, MYT1L, GRIN2A, MAP4K5, CDH9, PHLPP1, LARP1, CCNI, KIRREL3, RAPGEF5, FBXL2, CALM3, TMEM178A, CELF4, CMTM6, CALHM5, HTR1E, KCNMA1, LARP6, CAMK2B, EFR3B, FMN1, NSG2, CHN1, FCGRT, DCN, NHS, PHKA1, CDH12, ENOX1, PDP1, SIPA1L1, LMO3, NPTN, MAST2
Column: 41467_2020_17051_MOESM8_ESM.xlsx-Sheet1-Unnamed_125
Caption: of cell-type maps in the human cortex, we compiled cell-specific gene sets (N = **5**)  Supplementary Data 5

Genes (34): ZFYVE21, SNTG1, PRKD1, VIM, SYN2, GABBR2, RPL37A, DGKG, LGALS3, L3MBTL4, SLITRK2, KCNT2, EPHA6, TRMT9B, FLNA, GRM5, PGM2L1, ATP5IF1, DCLK1, HSPA4L, TMEM232, GDI1, LUZP2, SLC8A1, TCP11L2, GPC6, FCGR1A, ANKS1B, GNAL, PRR18, HS6ST3, NEFL, PDE10A, CCDC88A
Column: 41467_2020_17051_MOESM8_ESM.xlsx-Sheet1-Unnamed_126
Caption: of cell-type maps in the human cortex, we compiled cell-specific gene sets (N = **5**)  Supplementary Data 5

Genes (36): NRSN1, PLPPR1, SETBP1, FMN1, LZTS2, GNAI1, LMO4, COBL, TFRC, OLFM3, ABCD2, DPP6, SLC8A1, NETO1, LRRFIP1, TINAGL1, MAGI3, EPHA4, ATP6V1B2, CDKL5, C8orf34, EPHA3, STX1A, SNCA, PDE1C, SV2B, CCSER1, IRAG2, SLC10A4, POU6F2, FANCB, ENO2, DNAJC6, PPM1E, SLC4A3, LRP1B
Column: 41467_2020_17051_MOESM8_ESM.xlsx-Sheet1-Unnamed_127
Caption: of cell-type maps in the human cortex, we compiled cell-specific gene sets (N = **5**)  Supplementary Data 5

Genes (34): ZEB2, RPH3A, CAMTA1, FMN1, SDK1, KCTD16, SLFN5, ANKDD1A, CELF4, NAA15, ITM2C, SORCS3, REV3L, AUTS2, BAZ2B, LINGO2, SPARCL1, BCL11A, ZNF408, ADAP2, GRK3, SLC25A12, HOMER1, DLGAP2, C11orf87, SH3RF3, RETREG1, PSD3, GABRB2, UQCRH, DAB1, HOOK1, CCK, ENHO
Column: 41467_2020_17051_MOESM8_ESM.xlsx-Sheet1-Unnamed_128
Caption: of cell-type maps in the human cortex, we compiled cell-specific gene sets (N = **5**)  Supplementary Data 5

Genes (35): VCL, RAB39A, CD69, RAPGEF4, STXBP5L, COX4I1, CDCA7, COBL, NAP1L2, SNX6, FGF13, XAF1, ARHGEF3, UCHL1, HECW1, SCN3B, PHYHIPL, EFNA5, LMO4, HS6ST3, CSMD2, ITGB4, CABP1, HEG1, CHST11, MAP3K5, KCNJ6, SLC30A10, TMEM108, CDK5R1, SRRM4, PPM1L, MLLT3, NFIA, BMERB1
Column: 41467_2020_17051_MOESM8_ESM.xlsx-Sheet1-Unnamed_129
Caption: of cell-type maps in the human cortex, we compiled cell-specific gene sets (N = **5**)  Supplementary Data 5

Genes (34): CACNA1A, MTUS2, AGAP1, SLC22A15, RPS28, SNX9, AMER3, COL25A1, CEP85L, KIF5A, MOAP1, TRIP10, GRIA3, KCNB2, SLC24A3, NDFIP1, GPHN, MAGI3, PLEKHA5, SYT14, HLA-DMB, MAN2A1, PCDH7, SLC35F1, FAT3, CALM1, BTBD8, SYT7, MYT1L, SOD1, PTPRO, GRIA1, SORCS3, DPP6
Column: 41467_2020_17051_MOESM8_ESM.xlsx-Sheet1-Unnamed_130
Caption: of cell-type maps in the human cortex, we compiled cell-specific gene sets (N = **5**)  Supplementary Data 5

Genes (35): CAPN3, RPS14, TCF12, ITGB2, PRICKLE2, CELF2, ALAD, FAM135B, CNKSR2, SPOCK1, NTNG1, ST6GALNAC5, FLRT2, UTRN, ZIC1, FRMD4A, BRINP2, DR1, NRCAM, DSCAML1, PRKD1, ADCY1, BEX4, CADPS, SORBS1, REEP1, RNF130, GRIP1, KHDRBS2, CTXND1, CACNA2D3, SDK1, RUNX1T1, ISG15, PAK3
Column: 41467_2020_17051_MOESM8_ESM.xlsx-Sheet1-Unnamed_131
Caption: of cell-type maps in the human cortex, we compiled cell-specific gene sets (N = **5**)  Supplementary Data 5

Genes (34): CDH10, RIMS3, POGLUT3, MYO6, NPAS4, SH3GL2, PTPRN2, GDAP1L1, OSBP2, TMEM132B, DOCK10, ELOVL7, PLCB4, LRRC7, PILRA, MAGI1, CELF4, NLK, ZNF607, RNF182, SCN3A, GLI1, CAMKV, FRAS1, NIPAL3, RTN1, SCN1A, ADCY2, GRM7, SCN3B, SLC30A1, CNTN4, KLF12, NELL1
Column: 41467_2020_17051_MOESM8_ESM.xlsx-Sheet1-Unnamed_132
Caption: of cell-type maps in the human cortex, we compiled cell-specific gene sets (N = **5**)  Supplementary Data 5

Genes (34): ZBTB20, PCDH11Y, SRRM4, LMO3, NEUROD6, TTC28, RHOC, COXFA4L2, KIRREL3, PPFIA2, UBB, CAMK2A, DLGAP2, SERINC1, NUAK1, ATG4C, NCAM1, ACP7, ANKRD12, RIMS2, RPS6KA2, MICAL2, SGK1, ANKRD30BL, CHL1, CNTN4, CCSER1, MGAT4C, CALM3, CCDC3, MLIP, SMARCA2, EPB41L4B, EPHB1
Column: 41467_2020_17051_MOESM8_ESM.xlsx-Sheet1-Unnamed_133
Caption: of cell-type maps in the human cortex, we compiled cell-specific gene sets (N = **5**)  Supplementary Data 5

Genes (36): PLEKHA5, SPOCK1, SATB2, CNTNAP5, PTPRR, IL16, GPM6B, KCNA2, RBM43, CDH12, GABRB3, UNG, TNS1, NRG1, RGS7, NAALADL2, PKNOX2, SORBS2, DKK3, GPR62, CDC50A, ATP1A1, ASPNAT, ZMAT4, PLXDC2, MAPK4, RPA2, NRG3, SLC22A17, CLIP4, LIMCH1, PLXNA4, TANC2, NDNF, PRX, NRCAM
Column: 41467_2020_17051_MOESM8_ESM.xlsx-Sheet1-Unnamed_134
Caption: of cell-type maps in the human cortex, we compiled cell-specific gene sets (N = **5**)  Supplementary Data 5

Genes (35): GRIN1, ERICH3, MDGA2, CTNNB1, MAN1A2, UACA, TMEM132B, ITPR2, POFUT3, MGAT4C, NTRK3, ARNT2, ZNF143, NEFM, RNASET2, FHIT, AFDN, ATRNL1, MEF2A, DPP6, SORBS2, SLC7A1, ATP5MK, SLC2A13, CRACDL, ARHGAP32, TENT5C, ADAM23, EPHB1, RPH3A, NELL2, KCNB2, CNTNAP5, RAB2A, HOPX
Column: 41467_2020_17051_MOESM8_ESM.xlsx-Sheet1-Unnamed_135
Caption: of cell-type maps in the human cortex, we compiled cell-specific gene sets (N = **5**)  Supplementary Data 5

Genes (34): PRICKLE2, TMCC2, NUDT16, SYK, ST6GALNAC5, NGEF, SNRPN, SPOCK1, TENM2, RIMS2, MLIP, ACVRL1, GABRB2, GPC6, GRIN2B, ATP2B2, SCN1A, EDN1, SEMA6D, PDE10A, SLC24A3, SCD5, NAP1L3, EFNA5, LFNG, FUT9, ATP5IF1, C8orf34, CEMIP, TUBA1A, HSP90AB1, ATP2B1, PHLPP1, TMEM132D
Column: 41467_2020_17051_MOESM8_ESM.xlsx-Sheet1-Unnamed_136
Caption: of cell-type maps in the human cortex, we compiled cell-specific gene sets (N = **5**)  Supplementary Data 5

Genes (33): MGAT4C, CPNE4, ACSS3, GSKIP, CACNA1B, ABI1, SELENOW, ATP5F1A, GNG7, PROM1, SYT14, LUZP2, FRMPD4, TSPYL5, CSMD2, FRMD4A, ANKRD36C, FNBP1, NFASC, SCIN, NDUFA1, SLC17A7, GABRB2, MAP2, NIPAL2, ATP1B1, NOTCH3, RIMS3, VSNL1, ALCAM, TESPA1, SLC4A2, ANK3
Column: 41467_2020_17051_MOESM8_ESM.xlsx-Sheet1-Unnamed_137
Caption: of cell-type maps in the human cortex, we compiled cell-specific gene sets (N = **5**)  Supplementary Data 5

Genes (33): INPP5F, SOX6, SGPP2, FBXO25, KCNMB4, PTPRN2, CDH10, TUBB2A, EIF3L, CLEC12B, PDE7B, SMARCA2, TSC22D1, PCLO, GRAMD2B, SPAG16, ECE2, ABAT, CD9, ASTN2, SLIT2, REEP5, SLC6A1, MTUS2, LAPTM4A, SCN1A, SLC44A5, FBXW7, KCNMA1, CELF4, TMEM59L, ARHGAP21, CD86
Column: 41467_2020_17051_MOESM8_ESM.xlsx-Sheet1-Unnamed_138
Caption: of cell-type maps in the human cortex, we compiled cell-specific gene sets (N = **5**)  Supplementary Data 5

Genes (32): ZSWIM6, STMN1, RETREG1, IDS, TSPYL2, CDH13, RALGAPA2, MYO5C, NCAM2, PID1, LRATD2, CNRIP1, CACNB4, CALM3, XIRP1, SLC12A6, EXT1, GABRA1, OLFM3, KLF6, PTPRN2, LINGO2, GRIP1, ST8SIA3, GRIN2B, HEXIM1, HSP90AB1, DOCK3, PRKCE, ZEB2, LRRC7, HYCC1
Column: 41467_2020_17051_MOESM8_ESM.xlsx-Sheet1-Unnamed_139
Caption: of cell-type maps in the human cortex, we compiled cell-specific gene sets (N = **5**)  Supplementary Data 5

Genes (32): CTTNBP2, SV2A, CHSY3, VSIR, EPHA5, NFKBID, HDAC9, TRPM3, MAP2, PGR, QTGAL, ACP6, NKAIN2, CNTNAP5, TMC7, ADGRB3, CERS6, PDE8B, PRICKLE2, CDK14, ZNF385B, ARPP21, GABRA1, TSPYL2, RPL15, ITM2B, KCNH7, RGS7, ADAMTS17, TENM4, LIN9, PGK1
Column: 41467_2020_17051_MOESM8_ESM.xlsx-Sheet1-Unnamed_140
Caption: of cell-type maps in the human cortex, we compiled cell-specific gene sets (N = **5**)  Supplementary Data 5

Genes (33): ZNF281, NELL1, GABRA5, LCP2, TMEM178B, PDP1, IFT70A, ANKS1A, NEFL, PRNP, CSMD3, CUX1, SPARC, GRIA1, SLC35F1, SLC44A3, GABRA1, PID1, PLS1, PDE1A, STK38L, SYT1, GLS, ZBTB16, MLIP, NES, KCNT2, OSBPL1A, BICD1, FLT1, RPS27, CHRM3, MAP2
Column: 41467_2020_17051_MOESM8_ESM.xlsx-Sheet1-Unnamed_141
Caption: of cell-type maps in the human cortex, we compiled cell-specific gene sets (N = **5**)  Supplementary Data 5

Genes (34): RMND5A, PLXNA4, SLC2A13, COX7C, SARAF, SRGAP3, PXN, RYR2, NAP1L3, FGF12, VSNL1, ANKRD26, S100A10, ZNF385B, ADORA3, DLG2, SOX5, RSU1, CYP46A1, SPOCK2, SLC35F3, RHPN2, ERC2, TMEM132B, NPR3, SSBP3, DOCK9, SLC25A3, KCNIP4, SNX29, ABCC8, HSP90AA1, SNTG1, ABHD17B
Column: 41467_2020_17051_MOESM8_ESM.xlsx-Sheet1-Unnamed_142
Caption: of cell-type maps in the human cortex, we compiled cell-specific gene sets (N = **5**)  Supplementary Data 5

Genes (34): EFNA5, LACC1, KIDINS220, MYT1L, SERINC1, DLGAP2, PHACTR3, PLCXD3, MT1F, SNTG1, LMO4, MX1, KCNMA1, LRFN5, GNAS, MRPL1, ENOX1, CHL1, HTRA1, SLC8A1, CHRNA2, COX6C, CDK14, FBXW7, SYT14, NPAS3, THBS2, WWC1, PDE7B, NAP1L3, SMARCA2, TPD52L2, FHOD3, TSPYL2
Column: 41467_2020_17051_MOESM8_ESM.xlsx-Sheet1-Unnamed_143
Caption: of cell-type maps in the human cortex, we compiled cell-specific gene sets (N = **5**)  Supplementary Data 5

Genes (34): CACNA1D, DOK6, DGKI, PPP3CA, KRT222, VSNL1, DLG2, CAMKK2, NGEF, ANKH, CLVS2, DYNC2I1, PJA2, FEZ1, SPOCK1, KCNH5, C1GALT1, MRTFB, SULT4A1, FSTL4, SCG5, HEPACAM, BMERB1, TMSB4X, NDST3, ABCC4, SDK1, GRN, GRIN2B, CSMD3, TOX, COXFA4L2, RAI2, GRM7
Column: 41467_2020_17051_MOESM8_ESM.xlsx-Sheet1-Unnamed_144
Caption: of cell-type maps in the human cortex, we compiled cell-specific gene sets (N = **5**)  Supplementary Data 5

Genes (34): DNM1, HS6ST3, SCN1A, CABP1, NBPF19, BEX3, GUCY1A2, SEMA4F, ATP1A3, TENM4, MAN1A2, ARL15, KCTD16, MPDZ, MALT1, ARNT2, PAK5, SH3RF3, DIP2B, NAV3, MRTFB, NFIB, SLC7A1, NDFIP1, RERE, KCND3, LRRC63, DLGAP1, RCAN2, TMSB4X, ALDOA, MGP, RBPMS2, MICAL1
Column: 41467_2020_17051_MOESM8_ESM.xlsx-Sheet1-Unnamed_145
Caption: of cell-type maps in the human cortex, we compiled cell-specific gene sets (N = **5**)  Supplementary Data 5

Genes (33): PHACTR1, OXR1, HSD11B1, AGBL2, GRIN2A, PLA1A, CDC42BPA, DHCR24, IL4R, FRMPD4, GPHN, NTRK2, LINGO1, NDRG4, GABRB2, UCHL1, PNOC, CPVL, PCDHAC2, ADCY1, GABRA1, LMCD1, GCC2, ZNF385B, BEX3, EPHB6, KCNC2, SHC3, CNTNAP5, DOCK9, SNAP25, CRACDL, NUCKS1
Column: 41467_2020_17051_MOESM8_ESM.xlsx-Sheet1-Unnamed_146
Caption: of cell-type maps in the human cortex, we compiled cell-specific gene sets (N = **5**)  Supplementary Data 5

Genes (30): CD37, PCSK2, CGRRF1, GPX8, GABRA1, CREG2, SYN3, CDK18, PTK2B, APP, SYNDIG1L, RAPGEF4, RIMS2, RPH3A, CACNA1B, TLE5, LCORL, MYO1F, GRIA1, AFF2, SULT1B1, ANXA5, SYT7, KCNJ3, CACNA1A, ZNF385B, TRMT9B, TAFA2, GRIN2B, THRB
Column: 41467_2020_17051_MOESM8_ESM.xlsx-Sheet1-Unnamed_147
Caption: of cell-type maps in the human cortex, we compiled cell-specific gene sets (N = **5**)  Supplementary Data 5

Genes (33): PNMA2, CAMK2G, SIK2, ANKRD65, S1PR3, GRIN1, AMPH, MAP3K21, MAPK1, SLC12A5, CFL2, GMEB1, SHANK2, EML6, HERC1, ZNF365, FAT3, FRMPD4, SSX2IP, MT1M, TBC1D5, NCOA2, SAMD4A, PPM1E, RPS12, TPI1, PRKG1, SLC2A13, CCR1, ZBTB16, PDE8B, ATP1B1, CACNA1B
Column: 41467_2020_17051_MOESM8_ESM.xlsx-Sheet1-Unnamed_148
Caption: of cell-type maps in the human cortex, we compiled cell-specific gene sets (N = **5**)  Supplementary Data 5

Genes (33): ARF1, SCN3B, NAP1L1, SLC19A3, MAP2, SAT1, SUPT3H, KCTD16, CCSER1, PNMA2, MYRIP, IFI44, LARGE1, CA10, NAV3, NETO1, THRB, DSTN, SYTL2, FOXP1, NBEA, LHX6, GRIN2B, GNB4, NAP1L3, PDZRN3, TTBK2, UBE2E2, MAST4, CADM1, BEX1, HIVEP3, LINGO1
Column: 41467_2020_17051_MOESM8_ESM.xlsx-Sheet1-Unnamed_149
Caption: of cell-type maps in the human cortex, we compiled cell-specific gene sets (N = **5**)  Supplementary Data 5

Genes (33): PTPRO, GNG3, PARP9, PEX5L, ERC2, PCMT1, MPPED1, PTEN, RNF175, NEDD4L, ELAVL4, CACNA1E, LRRC8D, ASAP1, CA11, TMEM108, MYBPC3, GPR137C, CDC14B, ESRRG, KCTD16, RTN3, MAPK4, TMTC2, CALD1, TSKU, FAF1, EPHB6, PCDHGA7, ANO4, ENO2, CERS6, CTSC
Column: 41467_2020_17051_MOESM8_ESM.xlsx-Sheet1-Unnamed_150
Caption: of cell-type maps in the human cortex, we compiled cell-specific gene sets (N = **5**)  Supplementary Data 5

Genes (33): UCHL1, DKK3, APLP2, ARHGAP32, SLC2A3, SCAMP5, BTBD9, FARP1, HECW2, CACNB4, LGALS1, ADCY8, BAIAP2, CTNNA2, RGS7, APP, MS4A7, CD320, KCNQ3, PBX1, GABARAPL1, KIF1A, YPEL3, LMO4, PJA2, TCEAL2, SLC32A1, GRM5, CTTNBP2, PLEKHA5, SPINT2, AMER2, ATRNL1
Column: 41467_2020_17051_MOESM8_ESM.xlsx-Sheet1-Unnamed_151
Caption: of cell-type maps in the human cortex, we compiled cell-specific gene sets (N = **5**)  Supplementary Data 5

Genes (34): PPP2R2C, PTPRS, AUTS2, CRIP2, GAD1, KCNIP2, THRB, NEK7, PRXL2A, ARPP21, ASIC2, ATCAY, MYT1L, NECAB1, PTPRO, BLTP1, ARID3B, AFF3, UNC5D, TAOK3, APLP1, MAST4, PROCR, TPM2, REEP1, EPHA6, CRHBP, DGKZ, APLNR, MILR1, KIF2A, GABRB2, PEBP1, SETBP1
Column: 41467_2020_17051_MOESM8_ESM.xlsx-Sheet1-Unnamed_152
Caption: of cell-type maps in the human cortex, we compiled cell-specific gene sets (N = **5**)  Supplementary Data 5

Genes (33): RASAL2, KCNMA1, KCNQ3, FRY, AHI1, RTN3, FAM171B, RPL13A, SLC39A8, MAFB, CSMD3, CFAP36, DPYSL2, ANKRD26, YBX3, UPP1, ETS1, KIAA1549L, ARL4C, HIVEP2, ANKRD36, WDPCP, SYN2, XKR6, SIRPA, KCNB1, RNPEP, SLC44A5, SHTN1, DGKB, UNC5D, STXBP5, FBXW7
Column: 41467_2020_17051_MOESM8_ESM.xlsx-Sheet1-Unnamed_153
Caption: of cell-type maps in the human cortex, we compiled cell-specific gene sets (N = **5**)  Supplementary Data 5

Genes (34): WASF3, CTDSPL, CACNA1B, MRTFB, ATP1B1, GALNT18, KCNQ3, ARHGAP26, ZBTB38, DLGAP4, GAP43, PDE6B, LRRC8B, ARPP21, PRKCE, HDAC9, ITPK1, PRRC2C, ZNF98, NGEF, EPHA7, SLC26A2, INTS13, GRHL1, SHISA6, PLPPR4, BHLHE40, PRRG4, CORO6, SORL1, CACNA1C, ITFG1, PNMA2, RAC1
Column: 41467_2020_17051_MOESM8_ESM.xlsx-Sheet1-Unnamed_154
Caption: of cell-type maps in the human cortex, we compiled cell-specific gene sets (N = **5**)  Supplementary Data 5

Genes (30): ARHGAP26, NBEA, ZEB1, TENM3, LPCAT4, KIF1B, NELL1, TPPP, EPB41L2, PLCXD3, EML6, PKNOX2, LUZP2, SLC35F1, GAP43, RAPGEF5, GPR155, STEAP1B, SV2A, WBP2NL, PPM1E, NEGR1, CSMD3, ATP5F1E, KIF1A, CNTFR, KIDINS220, DLGAP2, ATP2B1, HYAL2
Column: 41467_2020_17051_MOESM8_ESM.xlsx-Sheet1-Unnamed_155
Caption: of cell-type maps in the human cortex, we compiled cell-specific gene sets (N = **5**)  Supplementary Data 5

Genes (34): DYNC1I1, CELF4, MRAP2, MAST3, MTUS2, DSCAM, EVI2B, EFNA5, BMPER, CA12, PIK3R1, RASSF4, APP, TNFSF10, UCHL1, CCDC136, SORL1, TPT1, RBM25, SLC16A13, CSMD3, TMSB4X, TSPYL2, CKB, MAP3K5, CLEC16A, PTPRN2, OLFM1, PNMA2, GRIN2A, CNKSR2, ELMOD1, CACNA2D3, ARAP2
Column: 41467_2020_17051_MOESM8_ESM.xlsx-Sheet1-Unnamed_156
Caption: of cell-type maps in the human cortex, we compiled cell-specific gene sets (N = **5**)  Supplementary Data 5

Genes (33): DNM1, DGKB, PTPRT, OLA1, CCNA1, CLSTN1, MGAT4C, PTPRS, ARL6IP6, PRKCB, TNFRSF11A, TACC1, LHPP, PLCB2, NEFM, NFIB, TSPAN7, CSMD2, TMEM160, KIDINS220, BLTP1, NXN, REEP5, TUBG1, PTPRG, DDX17, CRACDL, GRIN2A, C11orf87, MAN1A1, FARP1, CIT, GABRD
Column: 41467_2020_17051_MOESM8_ESM.xlsx-Sheet1-Unnamed_157
Caption: of cell-type maps in the human cortex, we compiled cell-specific gene sets (N = **5**)  Supplementary Data 5

Genes (33): ROCK2, CREB3, NCALD, ZEB2, PAK3, HSP90AB1, ANKRD12, SECISBP2L, CLIP3, GALNT6, KALRN, DGKI, SCAI, HIF3A, BSG, PTH1R, PTPRT, NDRG4, CAMTA1, PPFIBP1, DGKZ, SH3GL2, NALCN, ATP2B2, MAN1A2, SORCS3, YWHAH, MAN1A1, UBE2L6, PLCB1, DMD, CABP1, NETO2
Column: 41467_2020_17051_MOESM8_ESM.xlsx-Sheet1-Unnamed_158
Caption: of cell-type maps in the human cortex, we compiled cell-specific gene sets (N = **5**)  Supplementary Data 5

Genes (34): ELAVL4, SOX5, FNDC3A, TTC9, DCLK1, KIF5C, TUBB4B, IFI6, PRNP, ENTREP2, ZNF385B, NXPH1, GPR85, BMPER, KLRC2, ADGRL2, PHYHIPL, FAM135A, PTPRN2, GABRA1, REV3L, MYT1L, SUSD4, ATP1B1, CACNA1B, ZNF585B, UNC5D, TLE2, KLC1, KCNN3, ZNF816, TMEM178B, MTCH1, GOLGA4
Column: 41467_2020_17051_MOESM8_ESM.xlsx-Sheet1-Unnamed_159
Caption: of cell-type maps in the human cortex, we compiled cell-specific gene sets (N = **5**)  Supplementary Data 5

Genes (34): RRM2B, OCLN, CSMD3, SLC38A1, SRPK2, RNF150, NDRG4, TMEM108, SPATS2, RGS8, VASH2, PTPRS, GAPDH, GARNL3, TMSB10, CACNG3, LIMS1, PRICKLE1, SARAF, HSP90AB1, DLGAP2, CDK14, SCARB1, GPR155, IDS, DIRAS2, FBXL2, CNTN4, AGA, AK5, DOCK7, PLAAT3, OXR1, YWHAG
Column: 41467_2020_17051_MOESM8_ESM.xlsx-Sheet1-Unnamed_160
Caption: of cell-type maps in the human cortex, we compiled cell-specific gene sets (N = **5**)  Supplementary Data 5

Genes (33): DPYSL2, FBXL2, KCNB2, FLRT2, GLB1L2, SWT1, COX5B, GAB1, ST6GALNAC5, POU6F2, SORBS2, NTRK2, PDZRN3, ZBTB16, SH3GL3, RBMS3, ACTG1, SIPA1L1, KCNH3, CACNA1C, SCG5, ACER2, PAK3, TGFBR1, THY1, CCDC136, RPS6KA2, LRRC3B, TOMM20, SLC25A12, MGAT5, NAMPT, CANX
Column: 41467_2020_17051_MOESM8_ESM.xlsx-Sheet1-Unnamed_161
Caption: of cell-type maps in the human cortex, we compiled cell-specific gene sets (N = **5**)  Supplementary Data 5

Genes (33): CACNG8, TRMT9B, GAP43, RANBP2, ACTB, CLCN4, NSF, GNAI2, FRMPD4, ITPR3, CNKSR2, GRIN2B, CDH12, EVL, AUTS2, CAMK1D, KCNMB4, CAMTA1, FAM229B, IRF1, NCDN, NR3C2, COXFA4, TERF2IP, CUX2, TRHDE, CHST11, SLC1A3, YAP1, USP11, KMT2E, MCF2L2, PRICKLE2
Column: 41467_2020_17051_MOESM8_ESM.xlsx-Sheet1-Unnamed_162
Caption: of cell-type maps in the human cortex, we compiled cell-specific gene sets (N = **5**)  Supplementary Data 5

Genes (30): SLIT2, PDE10A, RBCK1, GALNT13, RNASE11, RAP1GAP2, PTPRR, ACSL6, KCNB1, GRK3, KCNH1, TAGLN2, SV2A, TAL1, WBP2, BMERB1, CDH13, NAALADL2, LARGE1, SARAF, CHD5, MAP2, SEZ6L, KCNQ3, AMD1, HIVEP2, DCLK1, SRRM3, PRKAR1A, TPPP
Column: 41467_2020_17051_MOESM8_ESM.xlsx-Sheet1-Unnamed_163
Caption: of cell-type maps in the human cortex, we compiled cell-specific gene sets (N = **5**)  Supplementary Data 5

Genes (33): PRKCA, TMEM14A, DOK6, GNAL, ANKRD30B, NAP1L3, MAML3, CNTN4, TSPYL1, CACNA2D1, ARHGAP32, CAMK2N1, SCHIP1, TBC1D4, TMEM108, PACSIN1, BRINP2, SLC4A10, SV2A, NEGR1, THSD7A, USP11, TTPA, TTC39C, MAP1A, NEDD9, WDFY4, GCC2, SHC3, KCTD1, CSRP2, SNCA, SCAMP5
Column: 41467_2020_17051_MOESM8_ESM.xlsx-Sheet1-Unnamed_164
Caption: of cell-type maps in the human cortex, we compiled cell-specific gene sets (N = **5**)  Supplementary Data 5

Genes (30): CDR2, CDH2, EIF4E, CELF4, PREPL, PPP3CA, INTU, ITSN1, MDGA2, KCNH5, PPP1R9A, SH3GL2, SULT1C2, SNRPN, GRIA3, CCDC91, NGEF, ASAP1, PARM1, DAAM1, ATP5MJ, SLC38A11, TMEM165, CLSTN1, SLC2A13, PTPRB, HECTD2, PRKCA, GPR158, WIPF3
Column: 41467_2020_17051_MOESM8_ESM.xlsx-Sheet1-Unnamed_165
Caption: of cell-type maps in the human cortex, we compiled cell-specific gene sets (N = **5**)  Supplementary Data 5

Genes (29): NCOA2, REEP1, LAMP2, PLIN1, MAGEE1, PTPRG, TSPAN5, SLC17A7, MTHFD2, OSBPL6, PAM, OSBPL3, HECW2, SLIT1, VWC2, RTN3, NCALD, CAMKK2, SERINC5, TOMM20, MAPK10, LRTM2, RUNDC3B, PDE8B, UCHL1, CXCL2, SYT11, SNTG1, BTBD8
Column: 41467_2020_17051_MOESM8_ESM.xlsx-Sheet1-Unnamed_166
Caption: of cell-type maps in the human cortex, we compiled cell-specific gene sets (N = **5**)  Supplementary Data 5

Genes (30): ST8SIA1, RPS27A, ANKRD26, NLK, CREG2, ARHGAP5, ZNF804A, KIF3A, PPP2R2C, CDH8, PID1, LRRC4C, BTBD8, COL4A2, TIMP1, TUT4, CHRNA6, PGM1, TLNRD1, NTRK2, CACNG3, CCSER1, NDUFB2, SELENOP, DNAAF5, NXPE3, LUZP2, KCNMB4, ZNF483, SV2A
Column: 41467_2020_17051_MOESM8_ESM.xlsx-Sheet1-Unnamed_167
Caption: of cell-type maps in the human cortex, we compiled cell-specific gene sets (N = **5**)  Supplementary Data 5

Genes (30): PPIA, DLGAP1, MT1G, S100A6, KIAA0930, PDE8B, INPP5F, PLIN4, BEX1, SETBP1, NR3C1, PHIP, MAPK10, ANKRD18A, TMEM108, CALB1, FAM221A, STMN3, VWC2, SERPINI1, ANKRD26, SV2B, EPHB6, TLN2, FRMD4A, TRIM9, ELAVL4, GRIN2B, VPS13D, OXCT1
Column: 41467_2020_17051_MOESM8_ESM.xlsx-Sheet1-Unnamed_168
Caption: of cell-type maps in the human cortex, we compiled cell-specific gene sets (N = **5**)  Supplementary Data 5

Genes (34): DTNB, COL21A1, KIAA1549L, SARAF, PTK2B, PRKCB, CTSS, HIVEP2, CRACDL, ISG15, PAK3, GAREM2, MGAT1, LRRC7, KCNH1, TSC22D3, XYLT1, TNS2, RHOBTB2, MAGI3, GABBR2, APP, PRDM2, CAMK2B, MAP7D2, RPLP2, BRCA1, NCALD, TCF4, SORCS3, MMP16, CAMKV, TMEM130, PDE8B
Column: 41467_2020_17051_MOESM8_ESM.xlsx-Sheet1-Unnamed_169
Caption: of cell-type maps in the human cortex, we compiled cell-specific gene sets (N = **5**)  Supplementary Data 5

Genes (35): DKK3, CMTM5, ARHGEF26, CLVS1, NRCAM, TCF7L1, IFNGR1, SH3TC1, DOK6, SUSD4, CHSY3, RAPGEF5, LRRTM3, ATCAY, TCF4, COXFA4, VPS41, MYH15, AEBP2, BOD1L1, ARID1B, CFAP20, PEA15, BEX3, PRKAB1, ADAM23, GALNT18, PRNP, TMEM130, LUZP1, THRB, ADH1B, CDH2, DLX2, SLC35F1
Column: 41467_2020_17051_MOESM8_ESM.xlsx-Sheet1-Unnamed_170
Caption: of cell-type maps in the human cortex, we compiled cell-specific gene sets (N = **5**)  Supplementary Data 5

Genes (31): THRB, PRR16, DLL4, NETO1, FAM153A, SORBS1, EVL, SMAP2, SMOC1, SYN2, CADM3, EIF4A2, NBEA, FMN2, HSPH1, CNTN3, KIF5C, SORCS3, RIMBP2, PABIR2, ERBB2, MBD4, FAM135B, RAPGEF4, INPP4A, RANBP17, AHI1, GRIK2, MYL12B, KIRREL3, PDE10A
Column: 41467_2020_17051_MOESM8_ESM.xlsx-Sheet1-Unnamed_171
Caption: of cell-type maps in the human cortex, we compiled cell-specific gene sets (N = **5**)  Supplementary Data 5

Genes (30): SCN3A, PHF14, IP6K3, NDFIP2, PPA2, MT1A, CES4A, GABRG2, LRRC8B, PPP1R8, LANCL1, ASAP1, ZMAT4, IRF8, TFDP2, MCF2L2, FAM13A, ARPC1B, MBOAT2, NLRP1, SCLT1, USP40, PRICKLE1, TMEM132B, SH3GL2, RHOG, IDS, TRIM37, BRINP3, ANKRD30BL
Column: 41467_2020_17051_MOESM8_ESM.xlsx-Sheet1-Unnamed_172
Caption: of cell-type maps in the human cortex, we compiled cell-specific gene sets (N = **5**)  Supplementary Data 5

Genes (34): FRRS1L, CNTLN, ABCA6, NSG2, ZNF521, DPYSL2, DYNC1LI2, MORF4L1, SLC4A10, EML6, BAALC, PHYHIPL, PPFIBP1, HSD17B12, CEP112, TM6SF1, ATP1A3, PPM1K, CAMTA1, ELAVL4, PAK3, RFX3, PRR16, JCAD, SLC7A11, CACNG8, KCNA4, KIF3A, SCAI, LRRN2, MAN1A2, ANKRD26, NUAK1, NCOA2
Column: 41467_2020_17051_MOESM8_ESM.xlsx-Sheet1-Unnamed_173
Caption: of cell-type maps in the human cortex, we compiled cell-specific gene sets (N = **5**)  Supplementary Data 5

Genes (34): KIF5A, RASA1, MICAL2, SNAP91, ASTN2, PKNOX2, MORF4L1, ZFP2, NEGR1, MRTFB, PTPRG, VMO1, CHSY3, TENM3, PWWP2A, CD163, TMOD2, OLFM2, MMRN2, SCN3A, CPLX2, DIRAS2, GMCL1, SELENOW, ADGRB3, GOT1, CEND1, GRM5, REEP5, SARAF, SLC12A2, ATP6V1A, PAK1, WNT11
Column: 41467_2020_17051_MOESM8_ESM.xlsx-Sheet1-Unnamed_174
Caption: of cell-type maps in the human cortex, we compiled cell-specific gene sets (N = **5**)  Supplementary Data 5

Paper: PMC7335069 (part 3 of 6)
